Paper: PMC5939939
Source: Rummagene, which extracts columns of genes from supplementary tables. Genes are given as human symbols even where the study used another organism, and not in the table's order.

Column: v1.xml-TABLE_1-Gene_symbol
Genes (31): ATM, ATR, ATRIP, BRCA1, BRCA2, BRIP1, CHEK1, FAAP100, FANCA, FANCI, FEN1, GSTP1, JUN, MDC1, NBN, PALB2, PARP1, PCNA, RAD18, RAD23B, RAD50, RAD51C, RB1, REV3L, RIF1, RRM2, TERF2, TOPBP1, UBE2C, UBE2I, UBE2T
